Paper: PMC8593684
Gene lists read by software from the paper's tables and supplementary files (Rummagene). Names were converted to human gene symbols, whatever the organism studied; row order is not kept.

Column: mbio.02243-21-st002.docx-0-c-Myc
Genes (6): GAPDH, PDLIM7, RAET1E, RAET1G, TBP, ULBP1
